Paper: PMC12549586
Gene lists read by software from the paper's tables and supplementary files (Rummagene). Names were converted to human gene symbols, whatever the organism studied; row order is not kept.

Column: DataSheet1.docx-0-Gene_name
Genes (7): ALOX15, CCL24, CCL26, GUSB, MUC5AC, MUC5B, POSTN
